Paper: PMC5189942
Gene lists read by software from the paper's tables and supplementary files (Rummagene). Names were converted to human gene symbols, whatever the organism studied; row order is not kept.

Column: pgen.1006506.s008.xlsx-1_Main_analysis-Unnamed_0; pgen.1006506.s008.xlsx-2_Normalized_CADD-Unnamed_0; pgen.1006506.s008.xlsx-3_Analysis_of_amplifications-Unnamed_0; pgen.1006506.s008.xlsx-4_WGS_analysis-Unnamed_0
Caption: of 0.05 and false discovery rate (FDR) of 50%, respectively (Fig 3A and 3B, **S1 Table**)  Purifying selection results on a predefined 1,187 gene set.Genes were ranked based on increasing p-values for the CADD scores (p_CADD column in first tab). p-values were calculated using a one-sided Wilcoxon rank sum test to identify genes with lower functional impact scores in the HeZD compared to the CNN state. Different tabs show the results from the main analysis (1), normalized CADD scores (2), analysis focusing on amplified genes (3) and after classifying copy number changes using WGS data (4).(XLSX)  Click here for additional data file
Genes (1184): TMEM181, LAMA3, MAP2K4, AFAP1L2, FHIP2B, SLFN11, ZNF202, DIS3, KIF1B, ZNF407, INTS10, GSR, SLC12A6, DDX17, MYOF, ABCC1, GUF1, FNBP4, CLASP2, BRCA1, NBEA, SLCO2B1, TACC2, SERPINA3, MST1R, POLG, PDS5B, MAP3K4, ANKRD50, ANKRD12, FAM120B, NKTR, BCLAF1, MAGI1, FBN1, MGA, SMARCC2, LIG3, JAK1, PDGFRB, ACIN1, DDX60L, BAP1, NSD2, TYRO3, SBF1, JMY, MAN2A1, ZCCHC2, SMC5, FYCO1, SETD2, AP3B1, COL11A1, PARP4, SYNPO2, CDH3, NUP205, ATP8B1, ALS2, PHLDB1, EP400, ZFP36L1, HPS4, DOCK2, CMYA5, USP10, MYO9A, RNF111, SEC16A, SP100, ABLIM1, AMPD3, ZEB2, TLR4, WDR7, CEP192, PER3, PCDH18, NCKAP1L, MAP2, MAML2, TCF20, ZNF395, NUP214, ELAC2, SH2D3C, CDAN1, ARHGEF12, DDX41, UBE4A, WDR19, PUM3, SBF2, LRP6, WFS1, SORBS2, PDGFC, INPP5B, HERC2, ROBO4, DENND4C, RASA1, PCSK7, VPS13A, ITGA1, COL17A1, COL18A1, TSC22D1, ITSN1, ERCC6, ENPP1, RSF1, PTPRK, COL5A1, TLE1, IARS1, SFXN4, CNOT12, KIFC3, PCLO, FAT4, PDIA3, ME2, HJURP, DIAPH1, CLMN, TBC1D5, TCF4, MUC5B, SETD5, RAB11FIP1, ADAMTS2, PPP1R13B, COG4, ABR, CSF1R, FANCA, PPRC1, ITPR1, TCF7L2, TTLL5, PRPF8, FRMD4B, FLII, WDR59, CIC, ARHGAP29, ADAMTS9, OBSCN, RB1, PPIP5K2, MBD1, IRS1, PIBF1, COL27A1, ASPM, MLH1, HYOU1, ATG2A, PTPRF, KANK1, FLNB, MLPH, DIP2A, NEDD4L, FLI1, NOTCH3, CSDE1, PHRF1, ODF2, THOP1, RC3H2, PKD1, CBFB, CYB5R4, AMBRA1, NIN, CRACD, VCL, BDP1, PXDN, BTAF1, NT5E, PDZD8, BIRC6, RNF213, TEP1, SMARCA2, CD248, RYR1, IRS2, PKN1, FHIP2A, ELP1, ILF3, KLHL18, MINK1, TRIOBP, CASZ1, NNMT, VPS39, ARSB, NBEAL2, TRPM7, FANCI, GTF3C1, EPHA2, NFATC3, PLCG2, TRAPPC10, CHD1, ATP2C2, PRDM10, SH3PXD2A, MAN2B2, STK11IP, GLG1, COL6A3, MYO18A, PI4KA, TNKS, PCDH1, PRDM2, WNK1, ABCC4, CUL9, SMCR8, PDCD4, EIF3A, NPEPPS, TCOF1, TRIM2, TCF12, NEURL4, SH3BP4, SLC26A6, SNAPC4, FRY, AP4E1, MICAL2, USP28, FAT1, CDC27, SLMAP, SATB1, OSBPL1A, NSD3, LIMCH1, GAK, PDE4DIP, SLCO3A1, RTTN, AGTPBP1, RUSC2, SMYD4, MAML3, ENTPD4, C3, SLF2, OBI1, NLN, ALDH1B1, ZNF469, ARID4A, NOTCH1, MOV10, TNRC6A, BTRC, GEMIN4, VCAN, NT5DC2, PHLPP1, SYNJ1, USP20, PHACTR2, NFKB2, MUC6, RANBP2, KAT2B, CDKN2A, SPTAN1, PDGFRA, DNMT1, PALLD, VIM, AARS1, HYDIN, TGIF1, NPHP4, PPP6C, SCAP, UGGT2, UBXN11, AHNAK2, PLXNB2, ACO1, SH3TC1, DYNC2H1, AGGF1, PELP1, FOXP1, NFKB1, IFT140, LCP2, TMF1, JMJD1C, DENND5A, SCAF1, TSR1, EIF4A1, PIGO, PTPRM, DYRK1A, STC1, STAB1, USP19, RPS6KA2, PCNT, FARP1, FKBP15, LONP2, MADD, CDC42BPB, TUT7, DOP1B, NEDD4, RABEP1, RGS3, CREBBP, CSGALNACT1, PLAA, AP3D1, SON, ITGAX, REV3L, NOP14, CDCA2, MEF2C, ACADVL, CHD4, UPF2, DHX30, VPS53, ARAP2, RBL2, TRAK1, MAP4, ABCA1, APCDD1, BTBD7, SYK, PLCE1, ARHGEF17, BRD4, ITGA4, AKAP6, LRP4, SETBP1, HIVEP2, BPTF, TLN2, PLCB1, IGF2R, PDE4A, CCNL2, COL5A3, MAML1, PPL, PLEKHA5, HEATR5A, VCAM1, ATG2B, TRPM2, ADCY7, OBSL1, ACTN1, STC2, MYO1F, GPHN, FXR2, TP53, RAPGEF2, PATJ, AFDN, ZNF462, ZC3H13, DMXL1, PDE4D, DHX29, SVEP1, EGR1, DHX37, ITGB2, TSHZ1, RAD50, XPNPEP1, MLH3, PRMT2IP, TMX3, COL15A1, PARD3, SPG11, ATP2A3, RFX7, PCM1, ZDHHC8, NISCH, TNS1, LZTR1, MKI67, DAAM1, PIK3C2A, DNAH1, DOP1A, FAM193A, CDK5RAP2, BLTP3B, GCN1, PIK3AP1, CARMIL1, ARID2, AKAP11, EPB41L2, MYO5C, KIAA1217, NOL8, GPSM1, PTGFRN, ZNF532, PIGG, MAN1B1, BMS1, CXXC1, HPS1, HDAC4, DDHD1, BRD3, TENT2, CSPG4, DCAF1, EXPH5, CELSR2, ITGA2, CPE, PTPRE, PTK2B, MACF1, PFAS, HERC6, FANCD2, PHF10, PASK, PDCD11, USP31, TGFBR3, YTHDC2, IRF2, DVL2, PLOD1, PHF3, B2M, PRKCD, NEO1, SYNPO, SMARCAL1, TTC17, RPTOR, PTCH1, PLEKHG4, LRBA, XPO7, ATG7, MMP2, ZNF33B, HECTD1, LMO7, DENND2B, DSG2, DPYSL2, MIIP, XPC, SUPT6H, IFNAR1, AP1G1, DSP, L3MBTL2, EDC4, EIF2AK4, SFI1, POLI, LAMB2, NOTCH4, PSD3, CARS1, FRMD4A, LPIN2, INO80, SEC24D, CDKN1A, HSP90AA1, BLTP2, SH3PXD2B, SLC12A2, NRP1, MTREX, MAP3K5, DMXL2, AFF4, ATP13A2, TUBGCP2, TRIM5, TRRAP, RHOBTB2, BCL9L, LATS2, CBL, AKNA, BRD1, FAM53C, ARHGAP32, MEN1, THBS2, FRYL, FOXRED2, CEP164, NUP98, RBM5, ELF1, PIKFYVE, NOL6, MALT1, KIF11, DLG4, MYO5A, LIMD1, CUBN, WDR11, USP6NL, MLLT10, SLIT3, ASCC3, SECISBP2, ARHGAP21, EIF4G3, SEC23IP, COL3A1, TP53BP1, PHKB, RIN3, MAGI3, MATR3, FBLN1, POLK, CDON, AHDC1, AASDH, UBA7, SMC3, N4BP2L2, ATP11A, VPS13D, IDE, NFATC1, POSTN, THRAP3, TBP, PRDM15, SGSM2, PPIL4, TOGARAM1, PTPRJ, DPP9, TSC2, UPF1, CUL5, MGAT1, ZNF518B, ERBIN, WDR36, USP24, KDR, BRD7, IPO11, MAP1B, SMCHD1, SORL1, SIK1, SNX9, APC, PLEKHG1, UTRN, SEL1L3, MBTPS1, ARID5B, NDN, MAP1A, TLR2, ZNF646, DYM, TJP1, USP8, ULK2, KIF15, PTPN13, BRD10, CABIN1, ADAM12, VHL, NUP88, EEF2, GEMIN5, EXTL3, NOTCH2, ARAP3, HINFP, ZC3H18, MEX3C, ZNF445, HERC4, TGFBR2, XYLT1, COL16A1, ANKRD11, SASH1, IL10RA, HIPK3, HSPA8, ZNF609, TSC1, TRIM8, CTBP2, RNF214, METTL3, KIF20B, CTCF, CDH11, LRRK1, CAMSAP1, CUX1, CCDC88B, TUBGCP6, NSD1, CENPE, SPG7, CDH1, WWC1, ZC3H12C, PSIP1, FAT2, CNDP2, SREBF1, ARHGEF10, ING1, MTOR, COL4A1, NCAPD3, LAMC3, WDFY3, TLE4, UNC5B, EXOC6, INTS9, RGS12, DDX60, FLCN, UNC13B, F2R, THBS1, PNPLA6, NPC1, PCNX1, RANBP3, ARMH3, DCLK1, MAST3, VWF, FRMD6, UTP20, SMAD4, POLR2A, COL6A2, DSE, ARAP1, ADAMTS1, STARD13, LAMA2, PER1, MPHOSPH8, CTNNB1, FCGBP, UBAP2, USP48, GLB1, RUNX1, PLD2, NOLC1, PCDH7, FBXW7, TTC7B, MYLK, RRP12, ANKFY1, LRP1, SHROOM3, TOP2B, WAPL, TMEM175, SHTN1, SLC4A7, CYFIP1, MAPKBP1, NCOR1, VPS13C, MAPK8IP3, SORBS1, FBXO30, NEBL, WRAP53, GJA1, FBXO31, NLGN2, HSPH1, CNTROB, ANKS6, RNF145, NPR2, SEMA6A, ARID1B, NLRX1, SETD1A, MTHFD1L, LARP1B, RIPK4, KBTBD6, MAP2K3, SMAD2, FRG1, MYBBP1A, MYH14, AQR, FREM2, ACACA, RALGDS, ATXN7, YLPM1, VLDLR, ENTPD1, DLG5, ZBTB40, NUP160, JAK2, DST, BUD13, SAFB2, KIF1C, SPRED1, SFMBT1, LCP1, TOPORS, TLN1, PLCB2, FGD5, USP4, TRIP12, DNMBP, CTDP1, RABGAP1, SORBS3, ENC1, TCERG1, ANK3, EPS8L2, ZNF236, DLC1, DICER1, CHD8, DHX34, EHMT1, HDLBP, FYN, PITRM1, C2CD2L, ERAP2, CAMTA1, CHST15, IFNGR1, FNIP1, TBC1D9B, DAPK1, CD109, MPDZ, PRKCH, SVIL, NFRKB, KIAA0232, MDN1, FAM13A, TNPO1, BAZ1A, SLK, MCC, LTBP2, SLC12A4, SPEN, SKI, RALGAPA1, MUC16, SMTN, FLT1, ARHGAP5, FBLN2, UACA, ZZEF1, SLC39A6, SKIC3, CTNNA1, IQGAP2, MFHAS1, WWC2, INTS6, SYNJ2, OTUD4, ARIH2, RNF31, INPP5F, COL12A1, LMBRD1, HDAC10, NECTIN1, FCSK, CHD6, NCOA7, SYNE1, SIK3, CYFIP2, STK11, CIT, ZBED4, AP2A2, CHL1, ITPRIP, KDM3B, SNX25, KDM4B, LZTS1, EVPL, IKBKB, TNK1, EDIL3, MDC1, GRK5, PGGHG, SMG1, COL6A1, DOCK5, NUP188, DSEL, TTC3, PLXNB1, SAFB, CCDC80, XPO4, MCM3AP, PLEKHG3, NUP93, ERBB3, ATP10D, PTPRS, ATP10A, NCOR2, AKAP13, KARS1, ZMIZ1, RNF43, KDM6B, HSPA4, BMP1, GPS2, FRAS1, UBR1, MAP2K7, CROCC, KDM4C, KIF2A, ARID1A, SACS, LRCH1, UBA6, AGRN, SEC31A, BICD2, CRTAC1, PAPLN, GAS6, CLU, ITGAE, NFIB, AHI1, CEMIP2, MYCBP2, SH3RF1, ABCA2, PTPN21, AXIN1, ECE1, CELSR3, ABCA7, IQGAP1, JCAD, CAMTA2, MOXD1, IGSF3, ATP9B, ANKRD17, ANK2, TPP2, CELSR1, MAST4, ALPK1, KIAA0753, ADAM19, RBMXL1, MANBA, BBS7, CHD9, PTPRG, GUCY1A1, COL4A2, TNRC6B, ZNF721, PAM, ESCO1, CUL3, GAS7, ARHGEF10L, COL5A2, NFAT5, TOP3A, ZNF644, SPTBN2, RAP1GAP2, SNX19, KIAA0586, SLC7A2, SENP6, CYLD, RAP1GDS1, TBC1D1, LCMT2, RAPGEF6, DOCK1, XAF1, TM9SF3, TBC1D4, AKAP12, ALS2CL, BAHD1, NFX1, FUBP1, SYNE2, NUP210, TULP4, GTPBP1, LLGL1, VAV2, RERE, TUT4, TIAM1, SRRM2, TMEM131L, DYNC1H1, TAF1C, DEPDC5, RAI1, DENND1A, MCPH1, RAPGEF1, ERBB2, DMBT1, ZFYVE26, DSC2, PITPNM2, PTPN23, PABPC3, SNW1, TNFRSF10B, EPB41L3, MED23, LRRC8A, BRWD1, LAMA1, UBR4, DNAH2, TYK2, ZBTB4, MAPK6, APP, PRR12, OSBPL5, SREBF2, PFKL, LRIG1, MTMR3, SETX, GPATCH8, RIOK1, MED16, ZNF91, INVS, ATF7IP, BRD8, LARS1, ACACB, LARP4B, IL16, KLHL36, ITPR2, SMC2, PLEKHA7, MON1B, ZNF292, SMG6, PLA2G4F, CES2, BRPF1, UBE4B, FUCA2, ANO10, P4HA2, SRCAP, LIG1, SPRY1, DAB2IP, DDX24, FN1, TBC1D9, ELL2, BLTP1, HERC1, RRP9, RXRA, CDH5, PRICKLE2, ADD1, MYH10, HIPK1, DALRD3, NOC3L, RBM25, SPIRE1, FBH1, TRPV2, DOT1L, C2CD3, LARP1, USP54, IMPDH2, CHD3, COL7A1, INF2, HSPG2, KIF13B, LONRF1, ANKHD1, INSR, ELP2, SIPA1L1, EP300, FHDC1, KANK2, MICAL3, HIVEP1, MANEA, ZNF33A, PDPR, SMARCA4, DNM2, IL6ST, CNOT1, KEAP1, RREB1, MPRIP, MYH9, IPO7, PHF2, RCBTB2, RIPOR1, NLRP1, LONP1, TNC, TRANK1, SEC24C, RAP1GAP, PBRM1, PIK3R1, DIP2C, STK10, RHOT1, GAPVD1, C2CD2, MYO19, HR, WTAP, TRERF1, PPP3CA, ACTA2, LAMA4, PKD2, FIG4, GBF1, MYO9B, EPB41L4B, MYO6, DPYD, FGFR2, STXBP5, FCHSD1, TRIM16, NLRC5, TET2, SEMA3F, WRN, ZC3H7B, ACOX3, ZEB1, RBM26, MTUS1, SIDT2, REXO1, FHIP1B, FNDC1, NF1, ABL1, RPAP1, IKZF2, TBC1D2, RANBP6, EVC, LRP5, CD163, ZNF142, TBCK, WDR6, IRAG1, LOXL2, ZFHX3, MSR1, CCDC88C, ECPAS, AHNAK, DCHS1, DEAF1, OXSR1, MYO1C, TECPR2, SEC24B, MICAL1, ATM, RNF123, ZBTB7A, GOLGA4, RBM47, NDOR1, NID2, DOCK8, MYO5B, NYNRIN, FAM135A, WDR81, WDR47, EFTUD2, PRAG1, MAP3K1, PLK2, FNDC3A, KATNIP, JAG2, DOCK6, A2M, QSER1, GOLGA3, HTT, CCAR1

Column: pgen.1006506.s009.xlsx-2_CORUM_Protein_Complexes-Protein_complex_genes_under_purifying_selection
Caption: that the integrity of RNA processing is essential for cancer cell viability (Fig 3G, **S2 Table**)  Gene set enrichment analysis.Enrichments are calculated using Fisher’s exact test on genes showing any sign of purifying selection (76 gene set). Pathways are ranked based in increasing enrichment p-values. Tabs show results of enrichment for genes active in GO biological processes (1), CORUM protein complexes (2) and CORUM essential protein complexes (3). Essential protein complexes were defined as protein complexes that contain at least 70% essential genes, in which gene essentiality was determined based on the CRISPR screens by Hart et al. and Wang et al. [9,25].(XLSX)  Click here for additional data file
Genes (11): RSF1, HSPA4, DDX17, PI4KA, GEMIN5, SNW1, CHD4, POLR2A, NUP98, CTCF, LARS1

Column: pgen.1006506.s009.xlsx-3_CORUM_Essential_PC-Protein_complex_genes_under_purifying_selection
Genes (9): DDX17, RSF1, LARS1, NUP98, SNW1, POLR2A, HSPA4, GEMIN5, CHD4
